Paper: PMC11900940
Gene lists read by software from the paper's tables and supplementary files (Rummagene). Names were converted to human gene symbols, whatever the organism studied; row order is not kept.

Column: Supplementary_Data.pdf-5-METTL3
Genes (6): ALKBH5, YTHDC1, IGF2BP2, YTHDF2, METTL14, IGF2BP1
